Paper: PMC8261504 (part 18 of 183)
Source: Rummagene, which extracts columns of genes from supplementary tables. Genes are given as human symbols even where the study used another organism, and not in the table's order.

Column: ADVS-8-2101458-s013.xlsx-S_Table_8_3_GSE21032-Unnamed_30
Caption: Supporting Table 8.3  Click here for additional data file
Genes (2360): AAGAB, AAK1, AAR2, AASS, ABAT, ABCA1, ABCB1, ABCC1, ABCC3, ABCC5, ABCD3, ABCG2, ABCG8, ABHD2, ABHD5, ABHD6, ABI2, ABLIM1, ABRACL, ABT1, ACAA2, ACAT2, ACOT13, ACP5, ACSF2, ACSL1, ACSL3, ACSL6, ACSM3, ACTA2, ACTB, ACTN1, ACTN2, ACTR1A, ACTR3, ACVR1B, ACY1, ACYP1, ADAM23, ADAM28, ADAM8, ADAM9, ADAMTS1, ADAR, ADCK5, ADCY3, ADCYAP1, ADD3, ADGRA3, ADGRG6, ADGRL3, ADH1B, ADH1C, ADIPOQ, ADIPOR1, ADK, ADORA2A, ADRA1A, ADRA1B, ADRA1D, ADTRP, AEBP1, AEN, AFF3, AGFG2, AGPAT3, AGRN, AGXT, AHCYL1, AHR, AHRR, AIFM1, AIG1, AIMP2, AK1, AK2, AK4, AKAP1, AKAP12, AKAP14, AKT1, AKT2, AKT3, ALB, ALCAM, ALDH1A3, ALDH3A2, ALDH4A1, ALDH7A1, ALDH9A1, ALDOA, ALDOB, ALDOC, ALG10B, ALG12, ALG5, ALK, ALOX5, AMACR, ANAPC5, ANGPT1, ANGPT2, ANGPTL4, ANKH, ANKLE2, ANKRD22, ANLN, ANPEP, ANXA1, ANXA7, AP1B1, AP1M1, AP1S1, AP1S2, AP2A2, AP2M1, AP3M1, AP4B1, AP4M1, AP4S1, APC, APOBEC1, APOBEC3G, APOC2, APOD, APOM, APP, APPBP2, APPL1, AQP7, AQP9, AR, AREG, AREL1, ARF5, ARF6, ARFGEF2, ARHGAP5, ARHGDIB, ARHGEF1, ARHGEF10, ARHGEF12, ARHGEF15, ARHGEF3, ARHGEF9, ARID5B, ARL4A, ARL4C, ARLN, ARMCX2, ARMCX6, ARNT, ARNT2, ARPC1B, ARPC3, ARPC4, ARPC5L, ARRB1, ARRB2, ART4, ASAH1, ASAP2, ASB5, ASCL1, ASGR2, ASL, ASPM, ATF2, ATF3, ATF5, ATF6, ATG13, ATG3, ATIC, ATN1, ATP12A, ATP1B3, ATP1B4, ATP2B2, ATP2C1, ATP6V0A4, ATP6V0C, ATP6V1B2, ATP6V1E1, ATP6V1E2, ATP6V1F, ATP7A, ATP8B1, ATP9A, ATRX, ATXN1, AUH, AURKA, AXIN1, AZGP1, B2M, B3GAT3, B3GNT4, B4GALT2, B4GALT4, B4GALT6, B4GALT7, BAALC, BACE1, BAIAP3, BARD1, BBLN, BCAP29, BCKDHB, BCL2, BCL2L1, BCL6, BCO2, BDH1, BET1L, BFAR, BGN, BHLHE40, BID, BIK, BIRC2, BLOC1S1, BLOC1S2, BLTP2, BMP6, BMP7, BMP8A, BMPR1A, BNIP2, BNIP3L, BPIFC, BRAF, BRCA1, BRCA2, BRD8, BUB1B, BUB3, C10orf88, C11orf68, C1GALT1C1, C1QTNF1, C1QTNF2, C1orf116, C2, C2CD4A, C3, C4A, C5, C7, C7orf57, C8G, C9, CA12, CA13, CA2, CABS1, CACNA1A, CACNA1D, CAD, CADPS2, CALB2, CALM1, CALM2, CALU, CAMK1, CAMK2D, CAMKK2, CAMLG, CAPG, CAPRIN2, CARD16, CARD6, CARS1, CASP1, CASP3, CASP8, CBFB, CBLL1, CBS, CBX6, CCDC110, CCDC125, CCDC127, CCDC92, CCL19, CCL2, CCL25, CCL3, CCN1, CCN2, CCNA2, CCNB1, CCNB2, CCNC, CCND1, CCNE1, CCNG2, CCNH, CCP110, CCR3, CCSER2, CCT3, CCT6A, CCT7, CD14, CD163, CD164, CD19, CD24, CD27, CD34, CD38, CD3D, CD3E, CD40, CD44, CD46, CD47, CD48, CD63, CD68, CD74, CD79A, CD83, CD86, CD8A, CD8B, CDC14A, CDC16, CDC25A, CDC25B, CDC25C, CDC27, CDC40, CDC42, CDC42EP3, CDC6, CDCA5, CDCP1, CDH1, CDH11, CDH6, CDK1, CDK2, CDK2AP1, CDK4, CDKN1A, CDKN1C, CDKN2A, CDT1, CEACAM1, CEACAM4, CEACAM6, CEBPB, CEBPD, CEBPE, CELF1, CENPA, CENPB, CENPE, CENPH, CEP128, CEP162, CER1, CERS4, CERS6, CES1, CFAP45, CFL2, CFP, CGRRF1, CHAF1B, CHD9, CHI3L1, CHKA, CHL1, CHMP2A, CHPF2, CHPT1, CHRNA3, CHRNB4, CHRNE, CHST1, CHST11, CHST15, CHUK, CIBAR1, CIP2A, CISH, CITED4, CKB, CKS1B, CKS2, CLC, CLCN4, CLCN6, CLDN12, CLDN19, CLDN3, CLDN4, CLDN7, CLEC3B, CLEC4F, CLIC3, CLIC5, CLIP4, CLK2, CLK3, CLN3, CLOCK, CLSTN3, CLTA, CLTC, CLU, CLYBL, CMAS, CMIP, CMPK2, CMTM2, CMTM3, CMYA5, CNBP, CNNM2, CNOT2, CNOT6L, CNOT7, CNPPD1, CNR2, CNTN6, CNTNAP1, COA3, COA6, COBLL1, COG8, COL12A1, COL18A1, COL1A1, COL1A2, COL3A1, COL4A2, COL4A5, COL5A2, COL6A3, COL7A1, COL8A2, COL9A2, COPB1, CORO2A, CORO7, COTL1, COX19, COX6B1, COX6C, COX7A2L, COX7B, COX7C, COX8A, COX8C, CP, CPB2, CPD, CPE, CPNE8, CPQ, CPSF3, CPT1A, CPT1B, CPTP, CRABP2, CRBN, CRCT1, CREBBP, CREG1, CRISP3, CRNKL1, CRYZ, CSE1L, CSF1, CSF2, CSH1, CSNK1A1, CSNK1G1, CSNK1G2, CSNK2A1, CSPG4, CSRNP1, CSRP2, CST7, CSTA, CSTF1, CSTF3, CTBP2, CTH, CTNNA1, CTNNB1, CTNND1, CTSC, CTSH, CTSL, CTSS, CTSZ, CWC27, CX3CL1, CXADR, CXCL1, CXCL10, CXCL11, CXCL14, CXCL16, CXCL3, CXCL6, CXCL8, CXCR1, CXCR3, CXCR4, CYB5B, CYC1, CYFIP1, CYLD, CYP11B2, CYP19A1, CYP1B1, CYP27A1, CYP2A6, CYP2C19, CYP2C9, CYP2D6, CYP2E1, CYP3A7, CYP4A11, CYP4B1, CYP51A1, CYP7A1, CYTH2, CYTIP, DACH1, DAGLA, DAXX, DAZL, DBI, DCC, DCN, DCTD, DCTN1, DCTN2, DCTN5, DCTN6, DDA1, DDB1, DDOST, DDX18, DDX21, DDX28, DDX31, DDX39A, DDX3Y, DDX46, DDX5, DDX6, DEFB1, DEFB104A, DEFB115, DEFB124, DEGS1, DELE1, DEPP1, DEPTOR, DERA, DGCR6, DGCR6L, DHPS, DHX29, DHX8, DHX9, DICER1, DIMT1, DKC1, DKK2, DKK3, DLD, DLEC1, DLK1, DLX2, DLX4, DMD, DMRT1, DMXL2, DNAJA1, DNAJB4, DNAJC12, DNAJC17, DNAJC2, DNASE2, DNER, DNM3, DNMT1, DNTT, DNTTIP2, DOCK1, DOK1, DOK2, DPP4, DPY30, DPYSL2, DPYSL4, DRD1, DRD2, DRD4, DSE, DSG2, DTX2, DUSP1, DUSP10, DUSP16, DUSP2, DUSP23, DUSP3, DUSP4, DUSP6, DUSP7, DUT, DUX1, DVL1, DYNC1H1, DYNLRB1, DYNLT1, DYSF, DZIP3, E2F1, E2F5, E2F6, E2F7, E2F8, EBI3, EBNA1BP2, EBP, ECI2, ECT2, EDN2, EDNRB, EED, EEF1E1, EEF1G, EFCC1, EFEMP1, EFEMP2, EFNA5, EFNB1, EGFR, EGLN3, EGR2, EHD3, EHD4, EIF1B, EIF2AK2, EIF2B2, EIF2S1, EIF4A1, EIF4A2, EIF4A3, EIF4EBP1, EIF5, EIF5A, EIF5A2, ELF4, ELK1, ELK4, ELOVL5, ELOVL6, EME1, EMP1, EMP2, ENDOG, ENG, ENO1, ENO2, ENO3, ENTPD1, EOLA1, EOMES, EPAS1, EPB41L4B, EPHA2, EPHA4, EPHB2, EPHB4, EPHX1, EPO, EPRS1, EPX, ERAP1, ERBB2, ERBB3, ERC1, ERCC1, EREG, ERG, ESPL1, ESR1, ESRRA, ETF1, ETV5, EXOSC1, EXOSC4, EXT2, EYA4, F10, F2R, F2RL1, FABP4, FABP5, FABP7, FADD, FADS1, FADS2, FADS3, FAF1, FAH, FAM107B, FAM111A, FAM114A1, FAM114A2, FAM13A, FAM171A1, FAM174B, FAM53B, FANCG, FARP1, FARP2, FAS, FASLG, FAU, FBXL18, FBXO11, FBXO27, FBXO28, FBXO30, FCGR2A, FCGR3A, FCGRT, FCHO1, FDFT1, FDX1, FEM1A, FEN1, FERMT1, FGD4, FGF1, FGF10, FGF2, FGFR1, FGFR2, FGFR3, FGL1, FGR, FH, FHL2, FHL3, FJX1, FKBP11, FKBP1A, FKBP3, FKBP7, FLNA, FLNB, FLOT1, FLT3, FMO5, FMOD, FN1, FNDC1, FNDC3A, FOS, FOSB, FOXC2, FOXE3, FOXH1, FOXO3, FOXO4, FOXP3, FOXS1, FRAT2, FRK, FRS2, FSHB, FSTL3, FTCD, FUCA1, FURIN, FUS, FUT4, FXN, FXYD2, FYCO1, FYN, FZD5, FZD9, G2E3, G3BP2, GAB1, GABBR2, GABRA2, GABRB1, GABRG3, GADD45A, GADD45B, GAGE12I, GAL, GALNS, GALNT11, GALNT12, GALNT3, GAMT, GAP43, GAPDH, GART, GAS2L3, GATA6, GATD3, GATM, GBP1, GCK, GCNT1, GCNT4, GDF15, GDI2, GDNF, GEM, GFAP, GFOD1, GGA2, GGA3, GGPS1, GGTA1, GHITM, GHR, GIMAP8, GINM1, GIP, GIPR, GIT2, GK2, GLB1L2, GLG1, GLI1, GLMP, GLO1, GLP1R, GLRX, GLRX3, GLT8D1, GLUL, GM2A, GNA11, GNA13, GNA15, GNAI1, GNAI3, GNAQ, GNAZ, GNB1, GNB3, GNB4, GNG10, GNG13, GNG2, GNG7, GNG8, GNGT1, GNGT2, GOLGA7B, GOLGA8H, GOLIM4, GOT1, GOT2, GPAA1, GPBP1, GPC1, GPD1L, GPD2, GPM6B, GPR153, GPR160, GPR35, GPRC5A, GPX3, GPX4, GPX7, GRB14, GRB2, GREB1, GRIK2, GRIN1, GRIN2B, GRN, GRPEL2, GSPT2, GSTA3, GTF2A1, GTF2B, GTF2E2, GTF2H4, GTF3C3, GTPBP4, GUCY1A1, GUCY2F, GYS1, GZMA, H1-0, H1-2, H2AC11, H2AC13, H2AC4, H2AC8, H2AZ1, H2AZ2, H2BC11, H2BC21, H2BC3, H3-4, H4C15, H4C9, HACD2, HAO1, HAO2, HBA1, HBEGF, HCAR1, HCLS1, HDAC1, HDAC2, HDAC8, HDGF, HDGFL3, HDHD5, HDLBP, HECTD1, HECTD4, HELLS, HELQ, HELT, HEPH, HERC5, HES6, HEXA, HEXB, HGD, HIF1A, HINT1, HIP1, HIPK1, HIPK2, HJURP, HK2, HLA-A, HLA-DPA1, HLA-DQA1, HLA-DQA2, HLA-DQB1, HLA-DRB5, HLA-E, HLA-F, HLA-G, HLCS, HLX, HM13, HMGB1, HMGCL, HMGCR, HMGCS1, HMGN2, HMGN3, HMOX1, HNF4A, HNRNPA3, HNRNPH2, HNRNPL, HNRNPLL, HOPX, HORMAD1, HOXA3, HOXA4, HOXA5, HOXB9, HOXC6, HP, HPCA, HPN, HRAS, HRH3, HS3ST1, HS6ST2, HSD11B2, HSD17B11, HSD17B4, HSD3B7, HSPA1A, HSPA1B, HSPA2, HSPA6, HSPA8, HSPB1, HSPD1, HTATIP2, HTR1A, HYCC2, ICA1, ID4, IDH3A, IER2, IER3, IER5, IFFO1, IFI16, IFI27, IFI6, IFIH1, IFIT2, IFIT3, IFNA13, IFNA17, IFNA2, IFNA21, IFNA4, IFNA6, IFNAR2, IFNGR1, IFRD1, IFT74, IFT81, IGDCC3, IGF1R, IGFBP1, IGFBP2, IGFBP3, IGFBP4, IGFBP5, IKBKB, IKBKG, IL10, IL10RA, IL11RA, IL13RA2, IL15, IL17A, IL1A, IL1B, IL1RN, IL2, IL2RA, IL2RG, IL5, IL7, IL7R, ILDR1, ILF2, ILF3, IMPA2, INA, ING4, ING5, INO80D, INPP5D, INPPL1, INS, INSIG1, INSIG2, INSR, INTS11, INTS3, IQCJ, IQGAP1, IRAK1, IRAK2, IRAK3, IRF1, IRF3, IRF4, IRF5, IRF7, IRF8, IRS1, IRS2, ISCA1, ISG15, ISG20, ISLR, ISYNA1, ITCH, ITFG2, ITGA1, ITGA2B, ITGA3, ITGA4, ITGA6, ITGAL, ITGB1, ITGB2, ITGB3, ITGB5, ITGB6, ITK, ITM2A, ITPKA, ITPR2, ITSN2, JAK1, JAK2, JAK3, JPT1, JRKL, JUN, JUND, JUP, KANK1, KAT2A, KAT5, KCNB1, KCND1, KCND2, KCNJ11, KCNJ5, KCNK1, KCNN4, KCTD12, KDELR3, KDM1A, KDM6A, KDSR, KIAA0232, KIAA2013, KIF13B, KIF17, KIF1B, KIF20A, KIF21A, KIF22, KIF2C, KIF5B, KIF5C, KIFC1, KIT, KLB, KLC4, KLF4, KLF5, KLF6, KLF9, KLHL23, KLHL24, KLHL7, KLHL9, KLRK1, KMO, KNDC1, KPNA1, KPNA2, KPNB1, KRAS, KRT17, KRT19, KRT5, KRT7, KRT8, KRTAP13-2, KRTAP15-1, KRTAP2-4, KRTDAP, KSR1, LAG3, LAMC1, LANCL2, LAP3, LAPTM5, LARS2, LAT2, LATS2, LBR, LCN2, LDHA, LDLR, LDLRAP1, LEAP2, LGALS3, LGMN, LHX9, LIG4, LILRA6, LILRB3, LIMA1, LIMK2, LIN52, LIN7A, LINGO4, LIPE, LMNA, LMNB2, LMO3, LMO7, LONP1, LOXL1, LOXL2, LPCAT4, LPL, LRIG1, LRIG3, LRP2, LRP6, LRRC17, LRRC34, LRRC58, LRRC8D, LRRTM3, LRRTM4, LSM1, LSM7, LSS, LUM, LY6E, LY6G6C, LY6G6D, LYL1, LYN, LYPLA2, LYST, LYVE1, LYZ, LZTFL1, MACF1, MAFG, MAFK, MAGED2, MAGI3, MAL, MAML1, MAN1A2, MAN2A1, MANEA, MANSC1, MAOA, MAP1LC3B, MAP2K1, MAP2K3, MAP2K4, MAP2K5, MAP3K1, MAP3K5, MAP3K7CL, MAP3K8, MAP4K3, MAP4K5, MAPK1, MAPK10, MAPK11, MAPK12, MAPK13, MAPK14, MAPK3, MAPK7, MAPK8, MAPK9, MAPRE1, MARCKS, MARCKSL1, MAST2, MAT2B, MBNL2, MBNL3, MBOAT1, MBP, MC1R, MCAM, MCCC1, MCF2, MCL1, MCM10, MCM2, MCM3, MCM5, MCM6, MCM7, MCTS1, MDM2, MDM4, ME2, MEA1, MEAF6, MECOM, MED14, MED24, MED6, MEF2C, MEF2D, MEIS1, MEIS2, MELK, MEOX1, MEOX2, MET, METAP1, METTL4, MFSD6, MGA, MGP, MIA3, MICA, MICU2, MIEF1, MITF, MKI67, MLPH, MLST8, MMP1, MMP13, MMP25, MMP7, MMP8, MMP9, MMRN2, MN1, MNDA, MOB1A, MOGS, MOV10, MPC2, MPEG1, MPL, MPO, MPPED2, MRE11, MRM2, MRPL13, MRPL24, MRPL48, MRPS14, MRPS25, MRPS34, MS4A4A, MSH2, MST1, MT-CO1, MT-CO2, MT-ND1, MT1A, MT1F, MT1X, MTA3, MTAP, MTFR1, MTFR2, MTMR4, MTUS2, MUC19, MX1, MYB, MYBL2, MYC, MYCL, MYH10, MYH15, MYH9, MYL1, MYL2, MYLIP, MYO1B, MYO1C, MYO6, MYO9B, MYOF, MYOM2, MYPN, N4BP1, NAA15, NAA50, NAALADL1, NACAD, NADSYN1, NANOG, NAP1L1, NAV3, NBAS, NCALD, NCAM2, NCAPH2, NCBP1, NCF2, NCK1, NCK2, NCOA2, NCOA3, NCOA4, NCOA6, NCOR1, NCOR2, NCSTN, NDRG1, NDUFA1, NDUFA5, NDUFAB1, NDUFB5, NDUFS1, NDUFS2, NEDD4L, NEIL3, NEK3, NELFA, NELFE, NELL1, NEO1, NEU3, NEUROD1, NEUROD6, NFE2, NFE2L2, NFE2L3, NFIB, NFKB1, NFKB2, NFKBIA, NFKBIB, NFKBIE, NFYB, NGEF, NIBAN1, NID1, NID2, NIF3L1, NINL, NKD1, NLRP2, NME1, NME4, NMT2, NNAT, NOAZFP, NOP14, NOP56, NOS1, NOS3, NOTCH3, NOX4, NPC2, NPHS1, NPTXR, NQO1, NR2F1, NR3C1, NR4A1, NR4A2, NRAS, NRDC, NREP, NRG3, NRIP1, NRTN, NRXN1, NRXN3, NSDHL, NSUN5, NT5E, NTHL1, NTNG2, NTS, NUCB2, NUCKS1, NUDT1, NUDT3, NUDT6, NUP107, NUP160, NUP37, NUP42, NUP43, NUSAP1, NUTM2A, NXNL2, NXPH3, NYAP1, OBSL1, OGFR, OGN, OIP5, OLFML2A, OMD, OMG, OPA1, OR10AD1, OR4N5, ORC4, ORC5, ORC6, OSGIN1, OSMR, OXR1, P2RX6, P2RX7, P2RY14, P2RY4, P4HA2, PABPC4, PABPC4L, PABPN1, PADI1, PAF1, PAK1, PAK2, PAK4, PALMD, PAM, PAN3, PAPOLA, PARD6B, PARP1, PARP3, PARP4, PAWR, PAX5, PBLD, PC, PCDH1, PCDH18, PCDHA10, PCGF2, PCGF3, PCK1, PCK2, PCNA, PCOLCE, PCOLCE2, PCSK5, PDCD1LG2, PDCD6IP, PDE1A, PDE4B, PDE4C, PDGFRA, PDHX, PDK1, PDLIM1, PDPK1, PDX1, PDZK1IP1, PEAK1, PECAM1, PENK, PES1, PEX5, PF4, PFKFB3, PGAM2, PGK1, PGM1, PHB2, PHF10, PHF19, PHF21B, PHF6, PHLDA1, PHLDA2, PIAS3, PICALM, PIGB, PIGQ, PIGX, PIK3C2B, PIK3CA, PIK3CB, PIK3CG, PIK3R1, PIK3R2, PIK3R6, PIM1, PIM3, PIP4K2B, PKD2, PKM, PLA2G10, PLA2G2A, PLA2G2C, PLA2G2F, PLA2G4A, PLA2G4C, PLA2G5, PLA2G6, PLA2G7, PLAAT4, PLAU, PLCB2, PLCD1, PLD1, PLD3, PLEK2, PLEKHG1, PLK1, PLK4, PLPP2, PLPPR2, PLSCR1, PLTP, PLXDC1, PLXNA2, PMAIP1, PMEPA1, PMF1, PMM1, PMP22, PMS1, PNLIP, PNMA2, PNN, PNO1, PNP, PNPLA6, PNRC2, POFUT1, POLD1, POLD2, POLE2, POLE4, POLR1C, POLR2A, POLR2B, POLR2F, POLR2G, POLR2H, POLR2I, POLR2J, POLR3A, POMC, PON3, POP1, POPDC3, POT1, POU2AF1, PPA1, PPARG, PPIC, PPIF, PPM1E, PPP1CA, PPP2CA, PPP2CB, PPP2R1A, PPP2R1B, PPP2R2A, PPP3CA, PPP3CB, PQBP1, PRAME, PRDX1, PRELP, PRH2, PRIM2, PRKACB, PRKACG, PRKAG1, PRKAR2A, PRKCA, PRKCD, PRKCE, PRKCI, PRKCZ, PRKG1, PRL, PRNP, PROCR, PROKR2, PROS1, PROX1, PRPH, PRR15L, PRR5L, PRRT2, PRRX1, PRSS23, PRSS3, PSCA, PSEN1, PSG6, PSMA2, PSMA3, PSMA4, PSMA7, PSMB1, PSMB10, PSMB3, PSMB4, PSMB5, PSMB6, PSMB7, PSMB8, PSMB9, PSMC1, PSMC2, PSMC6, PSMD5, PSMD7, PSME4, PSRC1, PSTPIP2, PTDSS2, PTEN, PTGDS, PTGER3, PTGER4, PTGR1, PTGS1, PTH1R, PTH2R, PTK2, PTP4A2, PTPA, PTPN11, PTPN12, PTPN6, PTPRC, PTPRN, PTPRR, PTPRS, PTS, PTTG1IP, PURA, PVALB, PVR, PWP1, PWWP3B, PXDC1, PXDN, PYGB, QPCT, QRSL1, QTRT1, RAB14, RAB18, RAB23, RAB27A, RAB31, RAB34, RAB3B, RAB3D, RAB40AL, RAB43, RAB4A, RAB4B, RAB5B, RAB5C, RABL6, RAC1, RAC2, RACGAP1, RACK1, RAD21, RAD23B, RAD54B, RAD9A, RAE1, RAG2, RALA, RAMP1, RANBP1, RANBP2, RANBP3, RANBP9, RAP1A, RAP2A, RARB, RARS1, RASA1, RASGEF1A, RASGRF1, RASGRP3, RASGRP4, RB1, RBBP7, RBBP8, RBCK1, RBL2, RBM12, RBM14, RBM17, RBM24, RBM26, RBM33, RBM5, RBP2, RC3H2, RCAN1, RCL1, RCOR1, RCOR3, RDH12, RECK, RECQL5, REEP5, REG1A, RELA, RELB, RELN, RET, RETN, RETREG1, REV3L, RFC2, RFC4, RFC5, RFTN1, RFWD3, RFXAP, RGL1, RGS1, RGS11, RGS13, RGS19, RGS4, RHOA, RHOG, RIGI, RIMS1, RIOX1, RIPK1, RIPOR1, RLN3, RMDN1, RNASE6, RND3, RNF125, RNF139, RNF224, RO60, ROBO3, ROCK1, RPA1, RPA2, RPA3, RPA4, RPAIN, RPL10, RPL10A, RPL11, RPL13A, RPL14, RPL23, RPL29, RPL31, RPL4, RPL5, RPL7A, RPLP0, RPLP1, RPN2, RPP40, RPS15, RPS19, RPS2, RPS27A, RPS6, RPS6KA1, RPS6KA3, RPS6KA4, RPS6KB1, RPS6KB2, RPS7, RRAGC, RRAS, RRBP1, RRM2, RRP12, RSRP1, RTF1, RTL5, RTTN, RXFP2, RXRA, RYR1, S100A10, S100A2, S100A8, S100A9, SAA1, SAC3D1, SAPCD1, SAR1B, SARS2, SAT1, SATB1, SCARF1, SCD, SCEL, SCHIP1, SCNM1, SCP2, SCYL1, SDC1, SDC2, SDC4, SDF2, SDHC, SDHD, SEC11A, SEC11C, SEC13, SEC22A, SEC24D, SEC61A1, SEC63, SEL1L3, SELE, SELENBP1, SELENOI, SELENOP, SELENOV, SEMA3G, SEMA5A, SEPHS1, SERP1, SERPINA4, SERPINA6, SERPINB13, SERPINB2, SERPINB9, SERPINC1, SERPINE2, SF3A3, SFN, SFRP2, SFTPB, SGCZ, SGK1, SGPL1, SGPP2, SGSH, SH2D1A, SH3BGRL2, SH3D19, SH3GL2, SH3GLB1, SH3PXD2B, SHC1, SHMT1, SHOX2, SHROOM1, SHTN1, SIAH1, SIGLEC1, SIGLEC10, SIGMAR1, SIK3, SINHCAF, SIRPA, SKP1, SLAMF7, SLC10A2, SLC12A2, SLC12A7, SLC13A5, SLC16A1, SLC16A10, SLC16A4, SLC18A1, SLC18A2, SLC19A2, SLC1A3, SLC1A5, SLC23A2, SLC25A29, SLC25A42, SLC26A1, SLC29A1, SLC29A2, SLC2A1, SLC2A14, SLC2A2, SLC31A2, SLC35C1, SLC38A12, SLC38A9, SLC39A14, SLC3A2, SLC41A2, SLC44A2, SLC45A3, SLC46A3, SLC6A12, SLC6A13, SLC6A14, SLC6A15, SLC6A2, SLC6A4, SLC6A6, SLC6A8, SLC8A3, SLC9A1, SLC9A8, SLCO2A1, SLCO2B1, SLF1, SLF2, SLFN12, SLIT2, SLIT3, SLK, SMAD1, SMARCD2, SMC2, SMC4, SMCHD1, SMIM14, SMO, SMPD2, SMS, SMURF1, SMYD3, SNAI1, SNAPC1, SNAPC4, SNCA, SNRNP40, SNRPA1, SNRPB2, SNRPD1, SNRPD2, SNURF, SNX10, SNX18, SOCS1, SON, SORBS3, SOS1, SOX11, SOX14, SOX2, SOX9, SP1, SP100, SP3, SP8, SPAG5, SPATA22, SPATA9, SPCS3, SPDEF, SPEG, SPIDR, SPINK1, SPINT2, SPIRE1, SPON2, SPOP, SPP1, SPRED1, SPRR1A, SPRY4, SPTAN1, SPTBN2, SPTBN5, SPTSSB, SQOR, SRF, SRM, SRP72, SRPK1, SRPRB, SRPX, SRSF1, SRSF3, SSPN, SSTR2, SSU72, SSX1, ST18, ST3GAL5, ST6GAL1, ST8SIA4, STAG2, STAM, STAMBPL1, STARD10, STARD13, STAT1, STAT3, STAT4, STAT5A, STC2, STIP1, STK10, STK3, STK32B, STK38, STMN2, STRADB, STRAP, STRN, STUB1, STX11, STX18, STX5, SULF1, SULT2B1, SUPT5H, SUSD6, SV2C, SYK, SYNCRIP, SYT12, SYT17, SZRD1, TAAR1, TAC3, TAF10, TAF13, TAF1B, TAF1D, TAF5, TAGAP, TAP1, TARDBP, TARS3, TAS2R1, TAT, TBC1D5, TBK1, TBR1, TBX21, TCEAL1, TCF3, TCF7L2, TCL1A, TCOF1, TDRD3, TDRD7, TEAD4, TEP1, TERT, TES, TFCP2L1, TFDP1, TFF3, TFPI, TGFA, TGFB1, TGFB2, TGFB3, TGFBI, TGFBR1, TGFBR3, TGIF1, TH, THBS1, THBS2, THEM4, THOC1, TIAM1, TIGAR, TIMM10, TIMM44, TIMP2, TIPIN, TJP2, TK1, TLE1, TLK1, TLR6, TLX2, TM9SF2, TMC4, TMEM106C, TMEM120B, TMEM131, TMEM131L, TMEM167A, TMEM183A, TMEM208, TMEM25, TMEM37, TMEM47, TMEM50B, TMEM97, TMSB4X, TNFRSF10C, TNFRSF11B, TNFRSF17, TNFRSF19, TNFRSF1A, TNFRSF21, TNFRSF25, TNFRSF8, TNFSF10, TNFSF11, TNFSF15, TNFSF8, TNRC6C, TNS1, TOMM40, TONSL, TOP2A, TOP2B, TP53, TP53RK, TPCN1, TPD52, TPR, TPST1, TPX2, TRADD, TRAF5, TRAF6, TRAP1, TRAPPC6A, TREM2, TREX1, TRIB3, TRIM21, TRIM25, TRIM29, TRIM38, TRIM41, TRIM46, TRIM47, TRIM58, TRIP10, TRIP13, TRMT1, TRMT11, TSEN15, TSLIG3B, TSPAN13, TSPAN33, TSPAN8, TSPOAP1, TSSK6, TST, TTC27, TTC9, TTN, TUBA1A, TUBA3C, TUBB, TUBB2A, TUBB2B, TUBB3, TUBB4A, TUBB4B, TUBB6, TULP3, TXN, TXNDC15, TXNIP, TXNRD1, TYK2, TYMS, U2AF1, UAP1, UBA52, UBB, UBE2C, UBE2D1, UBE2D2, UBE2D3, UBE2D4, UBE2E3, UBE2I, UBE2J1, UBE2S, UBE2T, UBE3A, UBL5, UBQLN2, UBTF, UCK1, UCP2, UGT1A1, UGT2B11, UGT2B4, UHRF1, ULBP3, UNC13B, UQCC1, UQCRB, USH1C, USP1, USP10, USP38, USP46, USP6NL, VAMP5, VAMP8, VCAM1, VCAN, VCF2, VCP, VEGFA, VHL, VIP, VLDLR, VNN1, VNN2, VPS13C, VPS45, WARS2, WASF1, WASF3, WDR43, WDR83OS, WEE1, WNT1, WNT10A, WT1, WWP1, XBP1, XDH, XIAP, XPC, XPO5, XPOT, XRCC5, XRCC6, YARS1, YBX3, YIPF6, YKT6, YWHAB, YWHAE, YWHAG, YWHAH, YWHAZ, ZBED4, ZBTB14, ZBTB35, ZBTB4, ZER1, ZFC3H1, ZFHX3, ZFP36, ZFP36L2, ZIK1, ZKSCAN4, ZMYND19, ZMYND8, ZNF134, ZNF185, ZNF226, ZNF296, ZNF331, ZNF395, ZNF419, ZNF423, ZNF460, ZNF500, ZNF503, ZNF521, ZNF529, ZNF576, ZNF623, ZNF664, ZNF678, ZNF703, ZNF787, ZNHIT3, ZPBP, ZSCAN12
